Paper: PMC4372440 (part 2 of 2)
Gene lists read by software from the paper's tables and supplementary files (Rummagene). Names were converted to human gene symbols, whatever the organism studied; row order is not kept.

Column: pone.0121522.s008.xlsx-Top_500_Brain_Genes-Unnamed_20
Caption: time points showed the greatest overlap of differentially expressed genes across tissues (Fig. 2; **S3 Table**)  Top 500 changed genes in AMY, NAC, and PFC.(XLSX)  Click here for additional data file
Genes (467): ABCB8, ABI3BP, ACD, ACSL5, ADAM11, ADAMTSL2, ADARB1, ADGRB1, ADGRB3, ADGRE1, AGAP2, AGGF1, AGPS, AKTIP, ALDH3B1, ALG11, ANKZF1, ANO10, AP2A2, APIP, APRT, ARFGAP2, ARG2, ARHGAP22, ARHGAP44, ARHGDIB, ARPC1A, ASB8, ASIC1, ATG2A, ATP1B1, ATP5PD, ATP6V0D1, AXIN2, AZIN1, B2M, B3GALT4, BAG3, BBS9, BCAS1, BCL2L13, BCOR, BFAR, BLOC1S6, BMPER, BMS1, BNIP1, BNIP2, BRPF1, BUD23, C1QA, C8G, CACNG5, CCDC159, CCDC59, CD33, CD52, CDC42EP1, CDC73, CDK16, CDK20, CDK8, CDT1, CERS2, CFAP263, CHMP1B, CHMP5, CHRNB2, CHST2, CLDN10, CLTA, CMTM4, COQ6, COX14, CRMP1, CSF1R, CSMD1, CTNNB1, CTSH, CTSZ, CUTC, CYP46A1, CYTH3, DCPS, DDB2, DDO, DDX1, DDX3X, DEF8, DENR, DESI1, DLX1, DMAC2, DNAAF11, DNAJA1, DNAJA2, DNAJC19, DNAJC24, DNER, DNTTIP1, DOCK1, DPP8, DPY30, DUS2, EDF1, EEF1B2, EGLN1, EIF1AD, EIF2B2, EIF2B5, EIF3G, EIF3K, EIF4A3, EIF4E3, EIPR1, ELMO1, EMC3, EML4, EML5, EPS15, ERCC1, ERCC2, ERLEC1, ETV1, EXOG, EXOSC7, EXTL1, FABP3, FAS, FBF1, FBXL8, FBXO34, FBXO7, FEM1C, FGD2, FKTN, FOXJ3, FOXRED1, FRAT1, FTH1, FXYD2, FXYD5, GAD1, GAL3ST1, GDF9, GDI1, GET3, GFM2, GFRA1, GFUS, GIPC1, GLTP, GNAI2, GNAO1, GNG8, GOLPH3L, GPATCH4, GSTM2, GTPBP8, GUCA1B, GUSB, H1-2, H2BC11, H2BC12, H2BC14, H2BC15, H2BC9, H3C6, H4C12, H4C4, HECTD2, HILPDA, HMG20A, HNF4A, HNRNPH1, HPGDS, IDNK, INO80C, INTS4, INTS7, IPO5, ISLR2, ITGB5, IZUMO4, JOSD2, KCNE5, KHDRBS3, KLC1, KLHL6, LAMP2, LARS1, LETM1, LIMK2, LMNA, LPAR1, LRRN1, LRRTM2, LRSAM1, LSM10, LSM6, LUC7L2, LUC7L3, LYSMD1, MACROD2, MACROH2A1, MAD2L1BP, MAML1, MAN2C1, MAP1B, MAP1LC3A, MAP2K4, MAP3K12, MAPT, MARCKSL1, MARK3, MATK, MBTPS1, MCAM, MCU, MED28, METAP1, MICU1, MLF2, MME, MNAT1, MNMIP1, MOB1A, MOGS, MPV17L, MRM2, MRPL13, MRPL22, MRPL49, MSMO1, MTFMT, MTSS2, MYBBP1A, MYO10, NAA15, NAA60, NAB2, NACA, NAGK, NAGLU, NAPA, NAXD, NCAM1, NCBP2, NDOR1, NDUFAF1, NDUFAF4, NDUFAF5, NDUFS7, NEK9, NEU1, NEU3, NHERF4, NIPA2, NKIRAS1, NT5C, NT5C2, NTNG1, NUP210, NUP54, OLIG1, ORC5, OSBPL2, OTUD6B, PAIP2, PALM, PBX2, PCDHGA8, PCDHGC3, PCED1A, PCSK7, PCYT2, PDCD5, PECR, PEDS1, PFDN5, PFKP, PGAP2, PGM2, PHLDB1, PI4KA, PIP4K2A, PITHD1, PKP2, PLA2G7, PLAGL2, PLCXD1, PLD3, PLLP, PLP2, PLXDC1, POLL, POLR1A, PPP1R37, PPP2R1A, PPP2R2C, PRCP, PRKAB2, PROS1, PRPS2, PRR18, PRTN3, PSMD2, PSME3IP1, PTGES3L, PTGR2, PTGR3, PTP4A2, PTPRE, RAB10, RAB14, RAB22A, RAB3B, RAMP3, RAN, RAP1B, RAP1GAP2, RASSF2, RBFOX3, RBM45, RDM1, RELA, RFXAP, RGMB, RGS16, RHEB, RHOG, RIPK2, RMND5B, RNF135, RNF25, RPL13A, RPL23, RPL29, RPL35, RPP21, RPS11, RPS16, RPS19, RPS6KA1, RTEL1, RTF2, RTN4IP1, RUFY1, S100B, SALL2, SART1, SASH3, SCAMP2, SCG5, SCRN1, SEC22A, SELPLG, SEMA3A, SEMA4A, SEMA7A, SERINC3, SEZ6L2, SF3A3, SH3GL2, SLC11A1, SLC18A3, SLC25A32, SLC25A45, SLC30A5, SLC35A3, SLC35B3, SLC4A3, SLC9A1, SND1, SNRNP70, SNRPA, SNX22, SOD1, SORT1, SPCS3, SPSB3, SPTLC1, SQLE, SRA1, SRR, SS18L1, STAG1, STAM, STBD1, STK24, STK4, STN1, STXBP2, SYT12, TAB1, TAX1BP3, TBC1D13, TBC1D19, TBC1D7, TDRD3, TEX261, TFDP2, THAP11, THBS3, THOC1, TIRAP, TM2D2, TMEM119, TMEM143, TMEM91, TMOD1, TOMM70, TOP1MT, TPD52L2, TRAPPC3, TRIM33, TRIOBP, TRPC1, TRPC7, TRUB1, TSC22D1, TTLL5, TYW1, UBR1, UBXN2A, UFSP2, UNC93B1, UNG, UPP1, USE1, USP12, USP38, USP39, UTP25, VAC14, VAPA, VAT1L, VAX1, VBP1, VIPAS39, VMP1, VPS11, VPS26A, VPS37A, VPS53, VRK3, WASF3, WDR33, WIPF1, WNT5A, WRAP53, ZBTB41, ZC3H14, ZC4H2, ZCCHC8, ZDHHC16, ZFC3H1, ZFHX3, ZFP36L1, ZFP62, ZFR2, ZGPAT, ZMAT5, ZMYND11, ZNF394, ZNRD2, ZRANB1

Column: pone.0121522.s008.xlsx-Top_500_Brain_Genes-Unnamed_24
Caption: time points showed the greatest overlap of differentially expressed genes across tissues (Fig. 2; **S3 Table**)  Top 500 changed genes in AMY, NAC, and PFC.(XLSX)  Click here for additional data file
Genes (460): ABCB9, ABCF2, ABHD11, ACBD4, ACCS, ACOT13, ACOT7, ACTN1, ACTR5, ADD1, ADRA2A, ADRA2C, AFF1, AIFM2, AK4, ALG1, ALG5, ALK, ALOX5AP, ANAPC2, ANGPTL4, ANTKMT, ANXA6, AP2M1, AQP11, ARHGAP27, ARPP21, ARRDC4, ARTN, ASCC1, ATMIN, ATOSA, ATP6V1G2, ATRAID, AXIN2, B2M, B3GALNT1, B4GALT1, BATF3, BDNF, BEX4, BICD2, BMAL1, BOK, BRD9, BRMS1, BTBD6, BTG1, BUD23, C4B, CALCA, CAMK2G, CARHSP1, CARTPT, CASTOR1, CAVIN2, CBFA2T3, CBS, CCAR1, CCKBR, CCL17, CCL25, CCND1, CCT3, CD34, CD52, CD74, CD99L2, CDC23, CDK19, CDKN1C, CENPT, CEP41, CHD5, CHI3L1, CHRAC1, CHUK, CIART, CIB2, CIDEA, CIRBP, CITED2, CLDN10, CLPX, CMC1, COBL, COPE, COPG1, COPS7A, COQ6, CORT, CRELD2, CRYM, CSNK2A2, CUX1, CXCL12, CYP27A1, DBP, DCXR, DDC, DDRGK1, DDX1, DGAT2, DHODH, DIRAS1, DIRAS2, DIS3L, DLAT, DMTF1, DNAI4, DNAJB6, DNTTIP1, DOK5, DPP6, DPP7, DUSP16, DUSP26, DUSP6, DUSP8, ECD, ECH1, ECHDC2, ECHS1, ECSIT, EDN1, EFCAB6, EFNA5, EIF4G1, ELP2, ENC1, ENOX1, EPHX1, ETV5, EXOSC2, F13A1, F2R, FAHD1, FAM180A, FAM185A, FAS, FBXO3, FBXO9, FCGR2B, FERMT2, FGF17, FGFR3, FGFRL1, FIBCD1, FKBP5, FLVCR2, FLYWCH2, FRAT2, FST, G0S2, GADD45G, GALNT9, GBA1, GFM2, GGA3, GJB6, GM2A, GNB5, GNG10, GOLM1, GOT1L1, GPR108, GPS1, GRB10, GSTA4, H2AJ, H3-3A, HACL2, HBP1, HDLBP, HEATR1, HES6, HEXIM2, HINT3, HMGB2, HMGCS2, HMGN2, HMGN3, HNRNPM, HOMER1, HR, HS3ST3A1, HSPA2, HSPA9, HSPH1, HTRA1, ICAM4, ID4, IDH3A, IFI27L1, IFITM3, IFT27, IGDCC4, INKA2, INMT, INSL6, INTS12, INTS7, IPO4, IRGM, ITIH2, ITM2B, JUN, KCNH2, KCNS2, KIF1A, KIZ, LASP1, LCMT1, LEMD2, LGALS3BP, LMCD1, LONP2, LPAR6, LRG1, LRRC8A, LRRC8D, LRRN3, LXN, LY6S, LYPD1, LYZL4, MACROD1, MAEA, MAP6, MAPK11, MAPK8, MARK2, MCM5, MDN1, METTL1, METTL14, MFGE8, MFN2, MGST1, MIGA2, MIMS2, MKKS, MMP17, MOBP, MPP3, MRM1, MRPL53, MRPL57, MRPS24, MTCL1, MTDH, MTFP1, MXD4, MYADM, MYCBPAP, MYCL, MYT1, NAA35, NAT14, NBL1, NCKIPSD, NCOA5, NDRG1, NDRG3, NDUFV3, NET1, NFKBIA, NIN, NIPA1, NLN, NLRX1, NMRAL1, NMT1, NNAT, NOCT, NOL10, NOTCH4, NPTX2, NPY, NRARP, NRN1, NRP1, NRSN2, NSF, NT5E, NTN5, NTRK2, P2RY14, PACRG, PAFAH1B3, PALMD, PCCA, PCSK4, PDGFB, PDK1, PFKP, PFN2, PHF13, PIK3IP1, PIK3R6, PLCD3, PLEKHA4, PLIN4, PLVAP, PNCK, PNMA2, PNPLA2, POLR2D, POLRMT, POP5, POR, PPDPF, PPME1, PPP2R5E, PRADC1, PREPL, PRKAB1, PRKCZ, PRMT2, PRPF19, PRRC1, PSKH1, PSMB9, QRSL1, RAB27A, RAB31, RAB6A, RAN, RASGEF1B, RASGRP1, RASL11B, RAVER1, RBBP6, RCL1, RETSAT, RLBP1, RPH3A, RPS6KA5, RRP12, RXFP3, S100A6, SAP30L, SAT2, SCARA3, SCARF2, SCCPDH, SCG2, SCP2, SCX, SDHAF1, SEC14L1, SEC61A2, SELENOM, SELENOP, SEMA3F, SEMA4A, SEPTIN6, SEPTIN8, SERINC3, SESN1, SETD6, SFRP1, SGSM1, SIRT5, SLC12A8, SLC17A6, SLC2A1, SLC2A13, SLC38A5, SLC41A3, SLC44A2, SLC4A1AP, SLC4A3, SLCO2B1, SLCO4A1, SMAD2, SMAD3, SMARCA2, SMARCE1, SMC1A, SMPDL3B, SMYD5, SNN, SNRNP35, SNRPB, SPHK2, SPP1, SPRED1, SRGN, SRPK1, SRSF11, SST, STARD10, STRIP1, STX12, SULT1A1, SUN2, TBC1D2, TCEAL1, TCEANC2, TDRD7, TEF, TFRC, TGM2, THTPA, TIMM9, TIMP3, TJAP1, TLK1, TMEM11, TMEM117, TMEM132E, TMEM201, TMEM255A, TMIE, TMPRSS7, TNFAIP3, TNFSF13B, TPI1, TPPP, TPRKB, TPST1, TRAFD1, TRIB2, TRMT10A, TRPT1, TSC22D4, TTC3, TTC39C, TTC5, TUBA8, TUFM, TXNIP, UBA1, UBE2E3, UBE2N, UNC13C, UROS, USP13, USP18, USP2, USP54, VANGL2, VEZF1, VKORC1, VPS18, VSNL1, WASL, WBP1L, WFDC1, WHRN, WNT5A, XDH, XPA, YDJC, ZBTB7C, ZC4H2, ZFHX2, ZFTRAF1, ZMAT4

Column: pone.0121522.s008.xlsx-Top_500_Brain_Genes-Unnamed_28
Caption: time points showed the greatest overlap of differentially expressed genes across tissues (Fig. 2; **S3 Table**)  Top 500 changed genes in AMY, NAC, and PFC.(XLSX)  Click here for additional data file
Genes (459): AASDH, ABCA7, ABCB9, ABCC5, ABHD5, ACSBG1, ACSL3, ACSS1, ACTA1, ACTB, ADCYAP1, AGAP1, AGAP2, ALG14, AMER2, ANKS3, ANO4, ANXA11, ANXA6, AP2B1, APPL2, ARMC6, ARPP21, ASAP2, ASIC1, ASPHD1, ATG5, ATP10A, AXIN2, B4GALT1, B4GALT3, BAALC, BAG5, BBS4, BCL7A, BDNF, BOK, BRAT1, BTBD10, BTG4, C2CD3, CALN1, CAMK1G, CAP1, CAPZB, CASKIN1, CASKIN2, CASP9, CBLN2, CBLN4, CBS, CCDC117, CCDC120, CCDC126, CCDC137, CCL25, CD248, CDC7, CDH22, CDK20, CDKN1A, CEBPB, CENPA, CERS2, CFP, CHAC1, CHI3L1, CHST8, CINP, CIRBP, CLCN7, CLDN10, CLK4, CMKLR2, CMTM5, COG6, COPS7B, COQ5, CREBL2, CRELD2, CSDE1, CSGALNACT1, CTNNA1, CTPS1, CUL2, CUTA, CX3CL1, CXCL12, CXXC4, CYTH3, DAB1, DAPK2, DBP, DCLK1, DDAH1, DDB2, DDIT3, DGUOK, DIDO1, DKKL1, DLG4, DLGAP4, DMTF1, DNAJB2, DOLPP1, DUS1L, DUSP14, DUSP4, ECM1, EDN1, EFHD1, EGLN3, EIF4A1, EIF4E3, EMC3, ENC1, ENO1, ENOX1, ERCC4, ERF, ETFA, EVI5L, EXD2, FAAH, FAH, FAM114A2, FAM181B, FAM184B, FAM185A, FAM20A, FANCC, FAS, FASTKD3, FBXO3, FCGR2B, FCHSD1, FCHSD2, FGFRL1, FKBP5, FLCN, FN3K, FNTA, FNTB, FOSB, FRMD3, FSCN1, FTH1, GADD45G, GALNT9, GAR1, GATA2, GATAD1, GGA3, GGACT, GIPC1, GLIPR2, GNB5, GPC1, GPR17, GPR19, GPR34, GPR37L1, GREB1, GRIA3, GRWD1, GSPT2, GSTA4, GTF2E1, GTF2E2, GTF2H1, GUCY1A1, H2AJ, HACD1, HDAC5, HES5, HMG20A, HMGXB4, HNRNPDL, HOMER1, HSD17B4, HTRA1, HYCC1, IFT81, IGDCC4, IL15, IL1RAP, ILKAP, INA, INPPL1, INSM1, INTS3, IP6K1, IPO5, IQCB1, IRF3, IRGM, IRS2, JDP2, JOSD2, KANSL3, KATNA1, KCNK1, KCNK6, KCTD2, KCTD21, KDM1A, KIF1B, KLC1, KLF13, KLF7, KLHL24, L3MBTL3, LAT2, LHFPL2, LIMS2, LINGO1, LLGL1, LMAN2L, LMCD1, LMNB2, LMTK2, LRIG1, LRRC75A, LRSAM1, LSM10, LTBP4, LUC7L3, LXN, LY6S, MAPK6, MAT2A, MBP, MED11, MED20, MERTK, MFAP3, MFGE8, MFSD2A, MLEC, MMAB, MPP3, MRPL49, MRPS25, MRPS26, MRPS6, MRPS7, MTPAP, MYL12B, NAT1, NAT14, NCAPD2, NCAPD3, NFKBIA, NHLRC1, NOP56, NOTCH4, NPAS2, NPTX2, NR1H2, NRARP, NRN1, NRROS, NUP98, OAT, OCIAD2, OPALIN, OSBPL3, OVCA2, OVOL2, PAK6, PAQR7, PCDH10, PCGF6, PCSK4, PDE6D, PDLIM1, PDRG1, PEX6, PFKFB4, PGAM5, PGLYRP1, PHC2, PHLDB1, PHYKPL, PID1, PIK3CD, PIM3, PIP4K2C, PIP4P2, PITHD1, PKIA, PKNOX2, PKP2, PLEKHA1, PLEKHG2, PLEKHG3, PLIN4, PLPP3, PLPP5, PLPP6, PNKP, PNPO, PNRC2, POC1B, POLD1, PPM1F, PPM1K, PPP1R1A, PPP2R5C, PRDX2, PREX1, PRKCZ, PRKD3, PRMT3, PRMT6, PRR18, PSKH1, PSMA7, PSMB2, PSMC1, PSMD11, PSMD12, PSMG2, PTK2, RAB23, RAB3D, RAB8B, RAD50, RAMP2, RASGEF1C, RASGRP3, RASL10A, RASL11A, RBM5, RBP4, REM2, RFTN2, RGMA, RGS4, RHOB, RIN1, RIN2, RMND1, RNASEH1, RNF181, RNPEPL1, ROBO4, RPA2, RPAIN, RPAP1, RPL7L1, RPP25, RPUSD4, RRAGC, RUNDC1, RXRB, SACM1L, SC5D, SCG2, SCHIP1, SDC4, SEC22B, SEC24B, SEC63, SEL1L, SELENON, SEMA6D, SGF29, SGK1, SH3GL2, SHISA2, SHISA7, SIVA1, SLC11A1, SLC12A6, SLC25A18, SLC25A19, SLC25A38, SLC2A1, SLC2A13, SLC30A10, SLC35A5, SLC35B1, SLC44A2, SLC46A3, SLC4A3, SLC5A6, SLC8B1, SLCO3A1, SLU7, SMAP2, SMG1, SMIM11, SORCS3, SOX12, SOX7, SPECC1L, SRSF5, SRXN1, ST3GAL3, ST3GAL5, ST6GAL1, ST8SIA3, STARD8, STX12, SULT1A1, SWAP70, SWT1, SYBU, SYNE1, SYNE4, SYT12, TADA2A, TAFA1, TAMALIN, TBC1D17, TBK1, TGFB1I1, TGFB3, TIA1, TIMM21, TMC7, TMCO6, TMEM107, TMEM132E, TMEM184B, TMEM33, TMEM51, TNFRSF21, TNFRSF25, TNNC1, TOMM22, TRIL, TRIP6, TRMT1L, TRPC7, TSC22D3, TSR3, TTC8, TTPAL, TUBB2B, TYK2, UHRF2, UNC13B, UPF2, USP53, UTP4, VGF, VTN, WFS1, WNT7A, WWP2, XDH, YKT6, ZCCHC8, ZFP30, ZMAT4, ZNHIT2, ZSWIM3

Column: pone.0121522.s008.xlsx-Top_500_Brain_Genes-Unnamed_32
Caption: time points showed the greatest overlap of differentially expressed genes across tissues (Fig. 2; **S3 Table**)  Top 500 changed genes in AMY, NAC, and PFC.(XLSX)  Click here for additional data file
Genes (464): ABCA3, ABCB6, ABCD1, ACIN1, ACOT11, ACSL4, ACTN4, ACTR1A, ADAM11, ADAR, ADRM1, ADSS1, AGAP2, ALAS1, ALAS2, ALDH1A2, ALDH1L1, ALDH3B1, ALG12, ALG3, ALKBH7, AMIGO1, ANAPC11, ANAPC4, ANKS3, AP1M1, ARHGAP1, ARL6IP4, ATF7IP, ATIC, ATP2A2, ATP6V1E1, BAHD1, BATF3, BBS1, BBS5, BCKDHB, BCL2L13, BICD2, BLTP3B, BMX, C2CD5, CALM2, CAMK2D, CBS, CCDC43, CCDC57, CCDC9, CCNC, CCP110, CD151, CDH13, CDH2, CDK8, CDV3, CEP164, CEP78, CHTF8, CHTOP, CILK1, CNOT10, CNOT2, CNTNAP2, COG4, COL1A2, COL5A1, CORO1B, COX6B1, CPLX1, CPSF2, CPSF3, CPT1C, CRHBP, CRHR1, CRTAP, CRTC1, CSF1, CTDP1, CTTNBP2NL, CUTA, DAP3, DARS1, DAZAP2, DCAF13, DCP1A, DCP1B, DCPS, DCTN1, DDRGK1, DDX50, DECR1, DEGS1, DESI2, DFFA, DGCR2, DGKA, DHX37, DIS3L, DISP1, DLEU7, DNAAF10, DNAJC4, DPH2, DPP9, DPY30, DTYMK, DUSP16, E2F5, ECHDC2, EDN1, EEF1B2, EFCAB14, EIF2B1, EIF4A1, EIF4E3, EMC3, EMG1, ENPP6, ENTPD7, EPN2, EPS15L1, ERLEC1, ESYT1, EVI2A, EXO5, FAM120B, FAM161B, FAM219B, FAM220A, FAM3A, FAM50A, FBH1, FBXO32, FCF1, FCHSD1, FCHSD2, FKBP11, FLNB, FLVCR2, FNDC5, FRMPD4, FUBP3, FXYD7, GATB, GDI1, GDI2, GJC1, GMCL1, GMPPB, GNA11, GNB4, GNG10, GNL2, GOLT1A, GORAB, GPAT4, GPATCH11, GPATCH4, GPN1, GPR149, GRIA2, GTF2E2, GZF1, HACD1, HARS1, HCCS, HEATR1, HEMK2, HEPH, HIC1, HOXA13, HSPA4L, HTR1A, IFNGR1, IKBKB, IL17RD, IL33, ING4, INPPL1, INTS13, INTS9, IQSEC2, IRF2BPL, ITPR2, JUND, KATNBL1, KCNE4, KCNE5, KCNH3, KCNJ8, KCNQ2, KCP, KLF16, KLHDC4, KRTCAP3, LAMP2, LENG1, LIN54, LMF1, LRP11, LRPPRC, LRRFIP1, LSM5, LUC7L2, LYPLA2, LYSET, LYSMD1, LZTR1, MAG, MAGI1, MAGOHB, MAP6, MAPDA, MAPK9, MBTD1, MED15, MED22, MED26, MEMO1, METTL25, MEX3C, MIER1, MIS18A, MMAB, MOSPD3, MPV17, MRGPRG, MRPL24, MRPS31, MRPS35, MSRB2, MTERF2, MTMR2, MTMR3, MTMR9, MTX1, MYO18A, N4BP3, NAP1L5, NAPG, NAV3, NCOA6, NDOR1, NDUFB6, NEK3, NELL1, NEU4, NFASC, NIPAL2, NKD2, NME4, NME7, NOL7, NOSIP, NOVA2, NQO2, NSMCE2, NTRK3, NVL, NXT1, OBI1, ODC1, OGFR, ORC3, P3H3, P4HA1, PABPC1, PAFAH1B1, PAN2, PARP6, PARVA, PBX2, PCDH1, PCDHB14, PDCD11, PDCD5, PDE12, PDGFB, PEX6, PFN1, PGAM1, PHF23, PIP5K1A, PLEKHM1, PNO1, PNPLA1, PNPLA7, POLR2D, POM121, PPP1R2, PPP2CA, PSMB6, PSMC1, PTP4A3, PTPA, PTPRD, PUS1, RAB24, RAB28, RABGAP1L, RAD23A, RAP2C, RASAL3, RASGRF1, RASGRF2, RASL10B, RASL12, RAVER2, RBM12, RCC1L, RDH14, REEP2, RFWD3, RHOC, RHOJ, RHOT2, RILPL1, RIN3, RND2, RNF123, RNF135, RNF24, RNF26, ROCK1, RPF1, RPL30, RPS15, RPS24, RPS25, RRM1, RUFY3, RWDD1, S100B, SAMD10, SAMD4B, SASH3, SCAPER, SCP2, SDE2, SDHD, SEC23IP, SEC61A1, SELENON, SELPLG, SEMA3E, SENP3, SEPHS1, SF3A3, SGIP1, SGSM3, SH3KBP1, SHF, SKAP2, SLC12A5, SLC12A9, SLC25A10, SLC25A17, SLC25A36, SLC25A38, SLC29A2, SLC30A6, SLC35A4, SLC39A6, SLC9A9, SMAD1, SMG1, SMG5, SMTN, SNX1, SNX25, SOX7, SOX9, SPARCL1, SPG7, SPIN1, SRF, SRP14, SRPK3, SRSF10, SS18, SSR2, STAG2, STAMBPL1, STBD1, STX3, SUDS3, SUGP1, SUMO1, SUSD2, SYPL1, SYT12, TAB1, TADA2A, TAF11, TAF6, TAF9, TANK, TBC1D7, TBK1, TCAIM, TCEANC2, TCP11, TCTN3, TENT2, TEX10, THAP4, THOC5, TIMM44, TIMM9, TIPIN, TLE4, TM2D2, TM7SF2, TMEM185B, TMEM201, TMEM214, TMEM38B, TMEM70, TMEM91, TNFAIP8, TNNT1, TOX3, TPRA1, TRAPPC4, TRIM23, TRPC3, TSC22D1, TSC22D2, TSR1, TTYH2, TXLNG, TXNDC5, UBB, UBE2G1, UBOX5, UCK2, UFSP1, ULK2, UQCR11, URGCP, USF1, USP1, USP33, VEGFA, VLDLR, VOPP1, WDPCP, WIPI2, WWTR1, XRCC2, YJU2B, ZC3H10, ZC3H14, ZCCHC8, ZDHHC24, ZDHHC6, ZFP37, ZFTRAF1, ZFYVE16, ZIC3, ZMIZ2, ZNF496, ZNRD2, ZNRF2
